Gene lists read by software from the paper's tables and supplementary files (Rummagene). Names were converted to human gene symbols, whatever the organism studied; row order is not kept.

Genes (7): CBFB, CDH1, ERBB2, KRAS, PIK3CA, RB1, TP53
Column: main.nxml-Table_4-Gene_associated

Paper: PMC12905746
